Source: Rummagene, which extracts columns of genes from supplementary tables. Genes are given as human symbols even where the study used another organism, and not in the table's order.

Genes (51): C2, C3, C4A, C4B, C5, CCL11, CCL2, CCL20, CCL24, CCL26, CCL3, CCL4, CCL7, CCL8, CD40LG, CFI, CX3CL1, CXCL1, CXCL10, CXCL11, CXCL13, CXCL5, CXCL9, ELP1, FGF2, HGF, IL10, IL13, IL15, IL17A, IL18, IL2, IL22, IL27, IL3, IL31, IL4, IL5, IL6, IL7, IL9, KITLG, LIF, MBL2, MIF, TNFRSF1B, TNFRSF8, TNFSF10, TNFSF12, TNFSF13B, TSLP
Column: 12967_2024_5909_MOESM5_ESM.xlsx-Tabelle1-Proteins_with_high_levels

Genes (11): CFI, CXCL5, ELP1, IL10, IL17A, IL18, IL4, IL7, LIF, MIF, TNFRSF1B
Column: 12967_2024_5909_MOESM7_ESM.xlsx-Tabelle1-Biomarker_AU

Genes (40): C2, C3, C4A, C4B, C5, CCL11, CCL2, CCL20, CCL24, CCL26, CCL3, CCL4, CCL7, CCL8, CD40LG, CX3CL1, CXCL1, CXCL10, CXCL11, CXCL13, CXCL9, FGF2, HGF, IL13, IL15, IL2, IL22, IL27, IL3, IL31, IL5, IL6, IL9, KITLG, MBL2, TNFRSF8, TNFSF10, TNFSF12, TNFSF13B, TSLP
Column: 12967_2024_5909_MOESM7_ESM.xlsx-Tabelle1-Biomarker_AU_1

Genes (50): C2, C3, C4A, C4B, C5, CCL11, CCL2, CCL20, CCL24, CCL26, CCL3, CCL4, CCL7, CCL8, CD40LG, CFI, CX3CL1, CXCL10, CXCL11, CXCL13, CXCL5, CXCL9, ELP1, FGF2, HGF, IL10, IL13, IL15, IL17A, IL18, IL2, IL22, IL27, IL3, IL31, IL4, IL5, IL6, IL7, IL9, KITLG, LIF, MBL2, MIF, TNFRSF1B, TNFRSF8, TNFSF10, TNFSF12, TNFSF13B, TSLP
Column: 12967_2024_5909_MOESM8_ESM.xlsx-Tabelle1-Biomarker

Genes (50): C2, C3, C4A, C4B, C5, CCL11, CCL2, CCL20, CCL24, CCL26, CCL3, CCL4, CCL7, CCL8, CD40LG, CFI, CX3CL1, CXCL1, CXCL10, CXCL11, CXCL13, CXCL5, CXCL9, ELP1, FGF2, HGF, IL10, IL13, IL15, IL17A, IL18, IL2, IL22, IL27, IL3, IL31, IL5, IL6, IL7, IL9, KITLG, LIF, MBL2, MIF, TNFRSF1B, TNFRSF8, TNFSF10, TNFSF12, TNFSF13B, TSLP
Column: 12967_2024_5909_MOESM9_ESM.xlsx-Tabelle1-Biomarker

Genes (12): CCL11, CCL20, CXCL1, CXCL5, ELP1, IL10, IL13, IL15, IL17A, IL18, IL4, LIF
Column: 12967_2024_5909_MOESM10_ESM.xlsx-Comparison_smoking_status-Biomarker_AU

Genes (39): C2, C3, C4A, C4B, C5, CCL2, CCL24, CCL26, CCL3, CCL4, CCL7, CCL8, CD40LG, CFI, CX3CL1, CXCL10, CXCL11, CXCL13, CXCL9, FGF2, HGF, IL2, IL22, IL27, IL3, IL31, IL5, IL6, IL7, IL9, KITLG, MBL2, MIF, TNFRSF1B, TNFRSF8, TNFSF10, TNFSF12, TNFSF13B, TSLP
Column: 12967_2024_5909_MOESM10_ESM.xlsx-Comparison_smoking_status-Biomarker_AU_1

Genes (12): CCL2, CCL20, CXCL5, ELP1, HGF, IL10, IL13, IL15, IL17A, IL18, LIF, TNFRSF1B
Column: 12967_2024_5909_MOESM11_ESM.xlsx-Tabelle1-Biomarker_AU

Genes (39): C2, C3, C4A, C4B, C5, CCL11, CCL24, CCL26, CCL3, CCL4, CCL7, CCL8, CD40LG, CFI, CX3CL1, CXCL1, CXCL10, CXCL11, CXCL13, CXCL9, FGF2, IL2, IL22, IL27, IL3, IL31, IL4, IL5, IL6, IL7, IL9, KITLG, MBL2, MIF, TNFRSF8, TNFSF10, TNFSF12, TNFSF13B, TSLP
Column: 12967_2024_5909_MOESM11_ESM.xlsx-Tabelle1-Biomarker_AU_1

Paper: PMC11905602
